Paper: PMC6758919
Gene lists read by software from the paper's tables and supplementary files (Rummagene). Names were converted to human gene symbols, whatever the organism studied; row order is not kept.

Column: v1.xml-Table_2-Human_Pharmacogene
Genes (5): ABCB1, CYP2C9, CYP2D6, DPYD, SLCO1B1
